Source: Rummagene, which extracts columns of genes from supplementary tables. Genes are given as human symbols even where the study used another organism, and not in the table's order.

Genes (279): AAK1, ABHD17A, ABI3, ACAP1, ADGRE5, ADGRG1, AKNA, ANXA2R, ANXA6, APBB1IP, APMAP, APOBEC3G, ARHGAP30, ARHGAP45, ARHGEF1, ARID5B, ARL4C, ARPC5L, ASCL2, B2M, BCL11B, BIN1, BIN2, BTG1, BTN3A1, BTN3A2, BUB3, C12orf57, C12orf75, C1orf21, C1orf56, CALM1, CAPN2, CASP8, CCDC107, CCL5, CCND2, CCND3, CCSER2, CD160, CD2, CD247, CD320, CD3D, CD3E, CD3G, CD52, CD53, CD6, CD7, CD8A, CD8B, CD96, CD99, CDC25B, CDC42SE1, CDC42SE2, CELF2, CEMIP2, CHST12, CLEC2B, CLEC2D, CMC1, CNOT6L, CORO1A, CRTAM, CST7, CTSW, CX3CR1, CXCR4, CXCR6, CYFIP2, CYTIP, DDIT4, DENND2D, DGKZ, DHRS7, DOK2, DUSP2, EMB, EML4, EOMES, ERG28, ETS1, EVL, EZR, F2R, FCRL6, FGFBP2, FNBP1, FYN, GFI1, GIMAP1, GIMAP4, GIMAP6, GIMAP7, GNG2, GNLY, GPR171, GTF3A, GTF3C1, GUK1, GZMA, GZMB, GZMH, GZMK, GZMM, HCST, HENMT1, HERPUD2, HFE, HLA-A, HLA-B, HLA-C, HLA-E, HLA-F, HMOX2, HOPX, HSPA8, ICAM3, IFITM1, IFITM2, IKZF1, IKZF3, IL10RA, IL12RB1, IL2RB, IL2RG, IL32, IL7R, ISG20, ITGAL, ITGB2, ITGB7, ITK, KIF21A, KLF2, KLRB1, KLRC2, KLRC3, KLRD1, KLRF1, KLRG1, LAG3, LAIR2, LAT, LBH, LCK, LIME1, LSP1, LYAR, MATK, MBP, MRPL10, MYL12A, MYO1F, MYO1G, NHERF1, NIBAN1, NKG7, OCIAD2, OPTN, P2RY8, PARP8, PAXX, PBXIP1, PDCD1, PDE4D, PFN1, PIK3IP1, PIK3R1, PIP4K2A, PITPNC1, PLAAT4, PLEKHF1, PPDPF, PPP1CA, PPP1R18, PPP2R5C, PRDM1, PRF1, PRKACB, PRKCH, PRSS23, PSMB9, PTGDR, PTGER2, PTP4A2, PTPN22, PTPN4, PTPRC, PTPRCAP, PVRIG, PYHIN1, RAB27A, RABAC1, RAC2, RAP1B, RASAL3, RESF1, RHOF, RNF125, RNF166, RNF167, RNF19A, RNF213, RORA, RPL17, RPL23A, RPL27A, RPL3, RPS15A, RPS27, RPS29, RPS3, RPS4Y1, RPSA, RUNX3, S1PR4, S1PR5, SAMD3, SEPTIN1, SEPTIN7, SH2D1A, SH2D2A, SHFL, SIGIRR, SIPA1, SIT1, SKAP1, SLA2, SLAMF6, SLC38A1, SLC75A1, SLFN5, SNRPD2, SPN, SPOCK2, SPON2, SSBP4, STAT4, STING1, STK17A, STOM, SUN2, SYNE1, SYNE2, SYNGR1, SYTL1, SYTL3, TAF7, TAGAP, TAP1, TARP, TBC1D10C, TBCC, TBX21, TC2N, TGFBR3, TIGIT, TLE5, TMA7, TOB1, TPST2, TSC22D4, TSEN54, TSPYL2, TTC38, TUBA4A, TXNIP, UCP2, VAMP2, WIPF1, XCL1, XCL2, ZAP70, ZBTB38, ZC3HAV1, ZFP36L2
Column: NIHMS1624031-supplement-1624031_Supp_Tab4.xlsx-Cluster_37-CD8_Naive_T
Caption: SCN7A and glutamate receptor GRIA1 suggest alveolar fibroblasts are excitable cells with glutamatergic input (**Supplementary Table 4**)

Genes (1961): A2M, AAAS, AAK1, ABCA2, ABCB10, ABCD3, ABCF2, ABHD14A, ABHD14B, ABHD17A, ABHD18, ABI1, ABI3, ABT1, ACAA1, ACAD8, ACADS, ACBD6, ACO2, ACOT2, ACOT8, ACP1, ACTB, ACTG1, ACTL6A, ACTR3, ACTR6, ACYP2, ADAM17, ADGRE5, ADGRG1, ADGRG5, ADH5, ADNP, ADRB2, ADRM1, AEBP2, AGA, AGAP1, AGAP2, AGL, AGO3, AGPAT4, AIP, AK3, AKAP7, AKAP8L, AKNA, AKR1C3, AKR7A2, AKT1, AKT2, ALAD, ALDH3A2, ALDH6A1, ALDH9A1, ALG5, AMBRA1, AMD1, AMZ2, ANAPC15, ANGEL2, ANKFY1, ANKH, ANKRD10, ANKRD13C, ANKRD37, ANKRD39, ANKRD54, ANP32E, ANTKMT, ANXA2R, ANXA6, ANXA7, AP1B1, AP2B1, AP3D1, APBA3, APC, APEH, APH1A, APMAP, APOBEC3C, APOBEC3G, APOL1, APOL2, APOL6, APPBP2, APRT, ARF5, ARF6, ARFIP2, ARFRP1, ARHGAP1, ARHGAP25, ARHGDIA, ARHGEF3, ARHGEF9, ARID1A, ARID3B, ARIH1, ARIH2, ARL2BP, ARL4C, ARL6IP5, ARL8A, ARMC6, ARMCX6, ARPC2, ARPC5L, ARRDC3, ARRDC5, ARSG, ARV1, ASB1, ASB8, ASCC1, ASCL2, ASL, ASTE1, ATG3, ATG4B, ATG5, ATL3, ATM, ATMIN, ATP1B3, ATP2A2, ATP5MC1, ATP5MK, ATP5PF, ATP6AP2, ATP6V1D, ATP6V1E1, ATP6V1H, ATP8A1, ATP8B1, ATPAF1, AURKAIP1, AUTS2, AXIN1, B2M, B3GALT6, B3GAT1, B3GAT3, B4GALT3, B4GALT4, BAK1, BAZ1B, BBIP1, BBS4, BBX, BCAP29, BCAP31, BCL11B, BCL2L1, BCL2L13, BCL7B, BCL7C, BCL9L, BCR, BICD2, BIN1, BIN2, BLMH, BLOC1S1, BLOC1S3, BLOC1S4, BMI1, BNIP2, BOLA3, BPGM, BRAP, BRD7, BRD9, BRI3BP, BROX, BTG1, BTN3A1, BTN3A2, BTN3A3, BUD23, BUD31, C11orf21, C11orf68, C12orf43, C12orf75, C14orf119, C15orf40, C15orf61, C16orf54, C18orf32, C19orf12, C1orf122, C1orf21, C1orf35, C1orf52, C1orf56, C5orf15, C6orf62, C9orf78, CA5B, CACUL1, CALHM2, CALM1, CALR, CAPN2, CAPNS1, CAPZA1, CARD11, CARNS1, CASP2, CASP4, CASP8, CBFB, CBLB, CBR4, CBX3, CBX4, CBX6, CBX7, CCDC102A, CCDC107, CCDC124, CCDC186, CCDC200, CCDC25, CCDC47, CCDC82, CCDC85B, CCDC9, CCDC91, CCDC92, CCL28, CCL4, CCL5, CCNB1IP1, CCND2, CCND3, CCP110, CCSER2, CCT3, CCT5, CCZ1, CCZ1B, CD2, CD226, CD244, CD2BP2, CD320, CD3D, CD3E, CD3G, CD47, CD48, CD5, CD53, CD58, CD6, CD7, CD81, CD8A, CD8B, CD8B2, CD96, CDC25B, CDC37L1, CDC42SE2, CDC50A, CDCA4, CDK11A, CDK2AP2, CDK5RAP3, CDKN1B, CDV3, CEBPZOS, CEMIP2, CEP104, CEP120, CEP250, CEP78, CEP95, CEP97, CEPT1, CERS2, CERS5, CFAP298, CFAP410, CGGBP1, CHCHD1, CHCHD5, CHD6, CHI3L2, CHLSN, CHM, CHMP6, CHST11, CHST12, CHSY1, CIAO1, CIAO3, CIRSR, CISD2, CITED2, CLEC2B, CLEC2D, CLK4, CLN3, CLN5, CLPTM1, CLPTM1L, CLSTN3, CMAS, CMC1, CNNM3, CNOT11, CNOT6L, CNOT9, CNPY2, COA5, COASY, COG2, COG7, COL6A2, COMMD2, COMMD8, COMTD1, COPB2, COPS5, COPS7A, COPS9, COPZ1, COPZ2, COQ4, CORO1A, COX15, COX19, COX5A, COX6A1, COX6C, COX7C, CPSF3, CPT1A, CRADD, CRAMP1, CREB3, CREBZF, CRELD2, CRIP1, CRIPT, CRKL, CRTAM, CRYBG1, CS, CSNK1G2, CSNK1G3, CST7, CSTF1, CSTF2T, CSTPP1, CTCF, CTPS1, CTSF, CTSW, CUL2, CUL3, CWF19L2, CX3CR1, CXCR4, CXXC1, CYB561D1, CYB561D2, CYB5B, CYBA, CYCS, CYP20A1, CYP2R1, CYTIP, D2HGDH, DAB2, DBF4, DBI, DBN1, DCAF16, DCAF5, DCAF7, DCAKD, DCLRE1C, DCP1A, DCTN2, DCTN6, DCUN1D1, DDB1, DDB2, DDHD1, DDHD2, DDI2, DDIT4, DDOST, DDRGK1, DDX55, DEAF1, DEDD2, DENND2D, DENND4C, DEPDC5, DERL1, DERL2, DFFA, DGCR6L, DGCR8, DGKK, DGKQ, DGKZ, DHRS3, DHRS7, DHX33, DHX36, DHX8, DIDO1, DIP2A, DLD, DLST, DMAC2, DMAC2L, DMWD, DNAAF2, DNAJA2, DNAJB11, DNAJB14, DNAJB6, DNAJB9, DNAJC1, DNAJC16, DNAJC19, DNAJC2, DNAJC24, DNAJC3, DNAJC7, DNAJC8, DNAJC9, DOK2, DPM2, DPM3, DPP3, DPP9, DR1, DRAXIN, DRG2, DSTYK, DTHD1, DTX3L, DUS1L, DUSP2, DYNLL2, DYNLRB1, DYNLT3, EAF1, EBNA1BP2, EBP, ECI1, ECSIT, EDEM1, EDF1, EED, EFCAB14, EFHD2, EFNA5, EFR3A, EGLN1, EHBP1, EHD3, EIF1AD, EIF2AK1, EIF2B2, EIF2B4, EIF2D, EIF3G, EIF3J, EIF4A1, EIF4B, EIF4E3, EIF4ENIF1, EIF4G3, ELL, ELOC, ELOVL1, ELOVL6, ELP3, EMB, EMC7, EMD, EML2, EML4, EMP3, EMSY, ENOPH1, ENPP4, ENPP5, EOLA1, EOMES, EPB41, EPG5, EPM2AIP1, EPS15, ERBIN, ERG28, ERH, ERI3, ERLEC1, ERN1, ERP29, ERP44, ERVK3-1, ESCO1, ESS2, ETFA, ETS1, EVA1C, EXOC5, EXOC8, EXOSC10, EXOSC3, EXOSC6, EXOSC9, EYA3, F11R, F2R, FAAP20, FADD, FADS2, FAM114A2, FAM117A, FAM120AOS, FAM177A1, FAM193A, FAM199X, FAM204A, FAM50A, FAM53B, FAM76A, FAM78A, FAM91A1, FANCF, FARS2, FAS, FASTKD4, FASTKD5, FBXL17, FBXO11, FBXO25, FBXO32, FBXO33, FBXO6, FBXO7, FBXW4, FBXW5, FCGR3A, FCRL3, FCRL6, FDPS, FEZ1, FGFBP2, FGFR1OP2, FHIP2A, FHIP2B, FIS1, FKBP11, FKBP2, FLAD1, FLNA, FNBP1, FNIP1, FNTA, FOCAD, FOXK1, FOXN2, FOXN3, FOXRED1, FRMD8, FUNDC2, FUS, FXR1, FYCO1, FYN, G3BP2, G6PD, GAB3, GABARAPL1, GABPB2, GADD45GIP1, GALNS, GALNT10, GALNT11, GALNT6, GAN, GAR1, GATA3, GATAD2A, GATD1, GBF1, GBP3, GCH1, GCLM, GDE1, GET3, GFI1, GFM1, GFOD1, GGCT, GGPS1, GGT7, GHDC, GIGYF1, GIMAP2, GIPC1, GK5, GLCCI1, GLG1, GLO1, GLRX2, GLT8D1, GLTP, GLYCTK, GMEB1, GMFB, GMPPB, GNB5, GNG2, GNGT2, GNL3L, GNLY, GNPAT, GNPTAB, GOLGA3, GOLGA4, GOLGA7, GOLGA8A, GOLPH3, GOLT1B, GOPC, GPAA1, GPALPP1, GPATCH2, GPATCH8, GPHRA, GPHRB, GPI, GPKOW, GPN3, GPR107, GPR108, GPR174, GPR65, GPRIN3, GPS1, GPS2, GRAP2, GRSF1, GSAP, GSDMB, GSK3B, GSPT1, GSR, GSTM1, GTF2A2, GTF2H5, GTF2IRD2, GTF3A, GTF3C1, GTF3C3, GTF3C6, GTPBP1, GTPBP4, GTPBP8, GUK1, GZMA, GZMB, GZMH, GZMM, H1-3, H1-4, H3-5, H4C3, HACD4, HAGH, HAT1, HCST, HDAC8, HDDC2, HECTD3, HEG1, HELQ, HENMT1, HERPUD1, HERPUD2, HEXA, HEXIM1, HGH1, HINFP, HIVEP3, HLA-A, HLA-B, HLA-F, HMCES, HMG20A, HMGN4, HNRNPA0, HNRNPA1, HNRNPA1L2, HNRNPD, HNRNPF, HNRNPH1, HNRNPK, HNRNPUL2, HOXB2, HPF1, HPS1, HPS3, HPS6, HS3ST3B1, HSCB, HSP90AA1, HSPA5, HSPA9, HSPH1, HTATSF1, IARS1, ICA1L, ICAM3, ICMT, IDH2, IDH3B, IDI1, IDNK, IER3IP1, IFI6, IFITM1, IFT25, IGFBP3, IK, IKBKE, IKZF1, IKZF2, IKZF3, IKZF5, IL10RA, IL12RB1, IL16, IL18BP, IL24, IL32, IMMP1L, IMMT, IMP3, ING1, ING3, INIP, INPP4A, INPP5B, INSIG1, INTS9, IP6K2, IPCEF1, IQGAP2, IRF2BPL, ISCA1, ISG15, ISG20, ISG20L2, ITGA4, ITGAL, ITGB1, ITGB1BP1, ITGB2, ITGB7, ITK, ITPRIPL1, JAKMIP2, JAZF1, JMY, JOSD2, JRK, JUN, KANSL1L, KANTR, KAT7, KCNAB2, KDM1A, KEAP1, KGD4, KHDRBS1, KIAA2013, KIF20B, KIF21A, KLF12, KLF2, KLHDC4, KLHL20, KLHL27, KLHL28, KLHL7, KLRC4-KLRK1, KLRD1, KLRF1, KLRG1, KLRK1, KMT2A, KMT2E, KPNA2, KPNA4, KPNA5, KPNA6, KRAS, KRI1, KRIT1, KRT10, KTI12, LAG3, LAMP2, LANCL1, LARP4, LAS1L, LAT, LAX1, LCK, LCMT1, LCOR, LCORL, LDHA, LDLR, LDLRAP1, LETM1, LGALS1, LGR6, LIMA1, LIN52, LITAF, LLGL2, LMAN1, LMBRD2, LMF2, LNPEP, LONP2, LPGAT1, LPIN1, LPXN, LRBA, LRIF1, LRIG2, LRRC41, LRRC57, LRRC58, LRRC8A, LRRC8C, LSM3, LSP1, LTBP4, LTN1, LTO1, LTV1, LY9, LYAR, LYPLA2, LYPLAL1, LYRM2, LYRM4, LYRM9, LZIC, M6PR, MACO1, MAD2L1BP, MAD2L2, MAF, MAGED1, MAGED2, MAGOH, MALSU1, MALT1, MAN1A2, MAP1LC3B, MAP2K3, MAP2K6, MAP2K7, MAP3K13, MAPK1, MAPK1IP1L, MAPK9, MAPKAP1, MARCHF9, MARK4, MATK, MBD1, MBD5, MBNL2, MBNL3, MBP, MCM5, MCRIP1, MCTS1, MDM4, MEA1, MED10, MED17, MED19, MED23, MED24, MED27, MED4, MED8, METTL25B, METTL2A, METTL2B, METTL4, METTL5, MFAP1, MFSD11, MFSD8, MGA, MGME1, MGST3, MIB2, MICOS13, MIDEAS, MIEF1, MIEN1, MINDY2, MINDY3, MKRN2, MLYCD, MMAB, MOB1A, MOB2, MOGS, MON1B, MPHOSPH10, MPHOSPH9, MPST, MRFAP1, MRFAP1L1, MRPL1, MRPL10, MRPL11, MRPL20, MRPL33, MRPL36, MRPL4, MRPL42, MRPL43, MRPL48, MRPL52, MRPL54, MRPS11, MRPS16, MRPS30, MRPS31, MRPS34, MRPS35, MSH2, MSL2, MSN, MT-ATP6, MT-CO1, MT-CO2, MT-CO3, MT-CYB, MT-ND1, MT-ND2, MT-ND4, MT-ND4L, MT-ND5, MT-ND6, MT1F, MT2A, MTA2, MTFP1, MTMR12, MTOR, MTPAP, MTR, MTREX, MTRF1, MTRFR, MVB12A, MVB12B, MXD4, MXRA7, MYBL1, MYL12A, MYL12B, MYLIP, MYNN, MYO1G, MYO6, MZF1, MZT2A, N4BP2, NAA20, NAA25, NAA50, NABP2, NAE1, NAGLU, NAGPA, NANS, NASP, NAXE, NBDY, NBR1, NCALD, NCBP2AS2, NCK1, NCOA7, NCOR2, NDRG3, NDUFA1, NDUFA11, NDUFA2, NDUFAB1, NDUFAF1, NDUFAF4, NDUFAF5, NDUFB10, NDUFB2, NDUFB6, NDUFB7, NDUFB9, NDUFC1, NDUFC2, NDUFS2, NDUFS4, NDUFS6, NDUFV3, NEDD1, NELFCD, NENF, NF2, NFATC2, NFRKB, NGDN, NHERF1, NIFK, NIP7, NIPA2, NIPAL3, NIPSNAP1, NKG7, NLRC3, NME6, NME7, NME8, NMUR1, NOAZFP, NOC2L, NOD1, NOL11, NOL4L, NOL7, NOL9, NPC1, NPRL3, NR1H2, NR2C2, NRBF2, NSA2, NSG1, NSL1, NSMCE2, NSMF, NSUN6, NT5C, NUB1, NUBP2, NUCB1, NUCB2, NUCKS1, NUCLEOLIN, NUDCD3, NUDT18, NUDT19, NUDT4, NUP155, NUP188, NUP42, NUP54, NUP85, NUP93, NXPE3, NXT1, OAT, OCIAD1, OCIAD2, ODC1, OGFR, OGT, OLA1, OPA3, OPTN, ORC3, ORC4, ORMDL2, ORMDL3, OSBPL5, OSBPL7, OST4, OSTC, OXLD1, P4HB, P4HTM, PABIR1, PAFAH1B1, PAFAH1B2, PAFAH2, PAIP1, PALLD, PAM, PAN2, PARK7, PARP16, PARP8, PATL2, PAXX, PBX4, PCCB, PCED1A, PCIF1, PCMTD2, PCNP, PCNX4, PCSK7, PDCD10, PDCD2, PDCD5, PDCD7, PDE4A, PDE4D, PDE6B, PDGFD, PDHB, PDIA3, PDIA4, PDIA6, PDZD4, PEAK1, PEF1, PELO, PEX11B, PEX16, PEX26, PFDN4, PFKP, PFN1, PGAM1, PGAM5, PGAP6, PGBD4, PGM1, PGM2L1, PGP, PGPEP1, PHACTR2, PHF11, PHF23, PHF7, PHPT1, PHTF1, PI4K2A, PIAS2, PIGBOS1, PIGN, PIGQ, PIGT, PIK3CG, PIK3IP1, PIK3R1, PIK3R5, PILRB, PIN1, PINK1, PIP4K2A, PIP4K2C, PIP5K1A, PIP5K1C, PITPNC1, PITRM1, PKN1, PLAAT3, PLAAT4, PLAC8, PLEK, PLEKHA1, PLEKHA5, PLEKHF1, PLEKHG3, PLEKHJ1, PLOD1, PLOD3, PLPBP, PMPCA, PMVK, PNKD, PNKP, PNMA1, PNPLA8, POFUT4, POLDIP2, POLDIP3, POLE3, POLR2C, POLR2I, POLR2J2, POLR2K, POLR2L, POLR3GL, POLR3H, POMC, POMGNT1, POP4, PORCN, PPARA, PPIB, PPIL3, PPIL4, PPM1D, PPM1G, PPM1M, PPP1CA, PPP1R12A, PPP1R15B, PPP1R35, PPP1R7, PPP2R2B, PPP2R5C, PPP2R5D, PPP3CA, PPP3CC, PPP6R1, PPP6R3, PQBP1, PRAF2, PRDM1, PRDM2, PREB, PRF1, PRKAA1, PRKACB, PRKAG1, PRKAR2A, PRKCH, PRKCQ, PRKCSH, PROSER1, PRPF39, PRR5, PRR5L, PRRC2C, PRSS23, PRXL2C, PSMA7, PSMB4, PSMD10, PSMD12, PSMD14, PSMD3, PSMD7, PSMD8, PTBP2, PTCH1, PTGDR, PTGDS, PTGER2, PTGER4, PTGES3, PTGR3, PTP4A2, PTPN12, PTPN18, PTPN22, PTPN4, PTPN7, PTPRA, PTRHD1, PTTG1, PUF60, PURA, PWP1, PXN, PYGB, PYHIN1, PYM1, PYROXD1, PYURF, PZP, QRICH1, R3HDM2, RAB11FIP4, RAB18, RAB22A, RAB27A, RAB29, RAB37, RAB3GAP2, RAB4A, RAB5IF, RAB9A, RABEPK, RABGEF1, RABL6, RAD52, RALGDS, RALY, RANGAP1, RAP1B, RAP1GDS1, RAP2A, RAP2B, RAPGEF6, RASA2, RASAL3, RASGRP1, RASSF1, RBBP5, RBBP7, RBM19, RBM22, RBM28, RBM38, RBM4, RBM41, RBM42, RBM48, RBM4B, RBMX, RBMX2, RBX1, RCBTB2, RCC1L, RCN2, RDH11, RDH14, RDX, RECQL, REEP4, RER1, REST, RETREG3, RETSAT, REX1BD, RFWD3, RFXANK, RGS3, RGS9, RHNO1, RHOBTB3, RHOC, RIC8A, RIT1, RLF, RLIM, RMC1, RMND1, RMND5A, RNASEH2B, RNASEH2C, RNF115, RNF125, RNF139, RNF167, RNF168, RNF19A, RNF26, RNF38, RNF6, RNF7, RNFT1, RNPEPL1, RNPS1, RO60, ROCK2, ROMO1, RORA, RPA1, RPA2, RPA3, RPE, RPIA, RPL10, RPL21, RPL23, RPL23A, RPL26, RPL27A, RPL28, RPL3, RPL35, RPL36, RPL36AL, RPL37A, RPL38, RPL39, RPL41, RPL7L1, RPN2, RPS11, RPS12, RPS15, RPS15A, RPS19, RPS25, RPS26, RPS27, RPS27A, RPS27L, RPS28, RPS3, RPS4Y1, RPS6KB2, RPS7, RPS8, RPSA, RPSA2, RPTOR, RPUSD1, RRM1, RRP1, RRP15, RRP1B, RSAD1, RSRC2, RTCB, RTL6, RUNX3, RWDD1, S100PBP, S1PR4, S1PR5, SACM1L, SAMD3, SAMD9, SAP30BP, SAP30L, SAR1A, SART1, SASH3, SBDS, SBK1, SCAMP1, SCAMP2, SCAMP4, SCOC, SCP2, SCRN2, SCRN3, SDF4, SDHD, SEC11C, SEC22B, SEC23IP, SEC61A2, SEC63, SECISBP2L, SELENOI, SELENOM, SELENOT, SELPLG, SEMA4C, SENP5, SENP7, SEPHS2, SEPSECS, SEPTIN1, SEPTIN7, SERGEF, SERINC3, SERPINB6, SERPINB9, SERPINI1, SERTAD3, SET, SETD1B, SETD3, SF3A1, SF3A2, SF3A3, SF3B2, SF3B5, SGPL1, SGSM2, SGTA, SH2D1A, SH2D2A, SH3BGRL3, SHARPIN, SHISA5, SIAH2, SIDT1, SIGIRR, SIGMAR1, SIN3A, SIRT1, SIT1, SKA2, SKAP1, SKP1, SLA2, SLAMF6, SLAMF7, SLBP, SLC10A3, SLC12A2, SLC14A1, SLC15A4, SLC1A7, SLC20A1, SLC20A2, SLC25A20, SLC25A28, SLC25A3, SLC25A36, SLC25A40, SLC25A42, SLC25A45, SLC25A53, SLC2A1, SLC2A4RG, SLC30A5, SLC30A7, SLC35A1, SLC35D1, SLC35F6, SLC35H1, SLC38A10, SLC75A1, SLFN12L, SLFN13, SLFN5, SLU7, SMAD5, SMAD7, SMAGP, SMARCA2, SMARCD1, SMIM14, SMIM19, SMIM29, SMIM7, SMPD1, SMS, SMU1, SMURF2, SNAPC2, SNAPC5, SNAPIN, SNRNP40, SNRPB, SNRPC, SNRPD1, SNRPD2, SNRPF, SNRPG, SNRPN, SNTB2, SNU13, SNX11, SNX20, SOAT1, SOCS1, SOCS2, SOD1, SP4, SPAG7, SPDYE21, SPIN1, SPN, SPOCK2, SPON2, SPOP, SPRING1, SPRTN, SPRYD3, SPTLC1, SREK1IP1, SRFBP1, SRP14, SRP54, SRPK2, SRPRB, SRSF10, SRSF2, SRSF3, SRSF4, SS18, SSB, SSBP1, SSBP3, SSBP4, SSR1, SSR2, SSR4, ST8SIA4, STAMBPL1, STARD3, STARD3NL, STAT4, STEEP1, STING1, STIP1, STK16, STK39, STN1, STOM, STRN3, STX5, STX8, STYX, SUGP1, SUGP2, SUGT1, SUMF2, SUMO1, SUN2, SUPT3H, SUPT6H, SUPT7L, SUPV3L1, SUSD1, SVIP, SYMPK, SYNE1, SYNE2, SYNGR1, SYNJ2BP, SYT11, SYTL2, SYTL3, SZRD1, TACC1, TAF1, TAF10, TAF11, TAF13, TAF8, TAOK3, TAPBP, TAPBPL, TARS1, TBC1D10C, TBC1D13, TBC1D23, TBC1D25, TBL1XR1, TBX21, TC2N, TCEAL4, TCHP, TENT5C, TERF2IP, TES, TFDP2, TFEB, TFIP11, TGFB1, TGFBR1, TGFBR2, TGFBR3, TGIF1, TGIF2, THAP1, THAP11, THAP5, THAP7, THOC7, THRAP3, THUMPD1, THUMPD2, TIGIT, TIMM44, TIMM50, TIMM8B, TIMMDC1, TLE5, TM2D1, TM7SF3, TM9SF3, TMC6, TMED3, TMED9, TMEM107, TMEM109, TMEM115, TMEM126A, TMEM141, TMEM147, TMEM160, TMEM161B, TMEM167B, TMEM170A, TMEM181, TMEM203, TMEM214, TMEM223, TMEM248, TMEM250, TMEM273, TMEM33, TMEM50A, TMEM80, TMEM87A, TMEM87B, TMEM94, TMEM9B, TMF1, TMTC3, TMUB1, TMX4, TNFRSF25, TNIP2, TNRC18, TOB1, TOMM7, TOPORS, TOR1AIP1, TOR1AIP2, TOR2A, TOX, TP53, TPGS1, TPM3, TPRG1L, TPST2, TRA2A, TRAF6, TRAPPC2, TRAT1, TRIAP1, TRIM13, TRIM56, TRIM59, TRMT10C, TRMT2A, TRNAU1AP, TRNT1, TSEN15, TSEN54, TSG101, TSLIG1, TSLIG3C, TSN, TSNAX, TSPAN14, TSPAN17, TSPAN2, TSPAN32, TSPAN5, TSPOAP1, TSPYL1, TSR2, TSR3, TSTD1, TTC1, TTC16, TTC22, TTC31, TTC38, TTC39B, TTYH3, TUBA4A, TUFM, TULP4, TUSC2, TUT4, TVP23B, TXLNA, TXLNG, TXN2, TXNDC12, TXNL4A, TYW1, TYW3, UAP1, UBA5, UBASH3B, UBE2D4, UBE2E3, UBE2F, UBE2G1, UBE2G2, UBE2I, UBE2J2, UBE2Q1, UBE2Q2, UBE2S, UBE2V2, UBE2Z, UBE3A, UBE3C, UBL3, UBL4A, UBL5, UBLCP1, UBTF, UCHL5, UCP2, UFD1, UFL1, UFM1, UGGT1, UHMK1, UNC45A, UQCC2, UQCC4, UQCRC1, UQCRFS1, URGCP, URI1, UROS, USB1, USP11, USP14, USP25, USP28, USP3, USP39, USP4, USP40, USP5, USP7, USP9Y, UTP23, UTP6, VAMP5, VAPB, VCL, VCP, VCPIP1, VDAC3, VEZF1, VEZT, VGLL4, VHL, VIPR2, VKORC1, VMA12, VPS13A, VPS16, VPS26A, VPS26B, VPS33B, VPS35L, VPS72, VRK2, VTI1B, WBP1L, WDR1, WDR20, WDR45B, WDR55, WDR82, WDSUB1, WSB2, WWP1, XBP1, XKR8, XTBD1, XYLT2, YARS1, YDJC, YEATS2, YES1, YJU2, YPEL1, YTHDF2, YWHAB, YWHAQ, YWHAZ, ZAP70, ZBED4, ZBP1, ZBTB1, ZBTB17, ZBTB24, ZBTB25, ZBTB38, ZBTB43, ZBTB44, ZC3H12A, ZC3H13, ZC3H15, ZC3H7B, ZCCHC17, ZDHHC12, ZDHHC13, ZDHHC16, ZDHHC17, ZDHHC24, ZDHHC4, ZEB2, ZFAND3, ZFAND6, ZFP14, ZFP36L2, ZFPM1, ZFR, ZFTRAF1, ZFY, ZFYVE21, ZFYVE28, ZHX2, ZMAT3, ZMAT5, ZMIZ2, ZMPSTE24, ZMYM4, ZMYND8, ZNF101, ZNF146, ZNF148, ZNF207, ZNF24, ZNF275, ZNF276, ZNF3, ZNF317, ZNF331, ZNF335, ZNF346, ZNF383, ZNF394, ZNF426, ZNF429, ZNF430, ZNF480, ZNF493, ZNF529, ZNF557, ZNF561, ZNF562, ZNF567, ZNF568, ZNF574, ZNF595, ZNF600, ZNF609, ZNF621, ZNF641, ZNF655, ZNF683, ZNF75D, ZNF786, ZNF791, ZNF808, ZNF827, ZNF830, ZNF831, ZNF880, ZNF91, ZNHIT1, ZNHIT6, ZNRF2, ZPR1, ZZEF1
Column: NIHMS1624031-supplement-1624031_Supp_Tab4.xlsx-Cluster_37_SS2-CD8_Naive_T
Caption: SCN7A and glutamate receptor GRIA1 suggest alveolar fibroblasts are excitable cells with glutamatergic input (**Supplementary Table 4**)

Genes (304): AAK1, ABRACL, ACAP1, ACTN4, ADAM19, ADAM8, AKTIP, ALOX5AP, ANKRD12, ANXA6, APBB1IP, APOBEC3G, APOBEC3H, APRT, AQP3, ARF6, ARHGAP15, ARHGAP45, ARHGAP9, ARHGDIA, ARHGDIB, ARHGEF1, ARID5B, ARL6IP5, ARL6IP6, ATP6V0E2, ATXN7, B2M, BATF, BCL11B, BTG1, BUB3, C12orf57, C16orf54, CALM1, CAPN2, CAPZB, CASP8, CCDC107, CCDC167, CCL5, CCND2, CCNH, CCR6, CCSER2, CD2, CD28, CD3D, CD3E, CD3G, CD40LG, CD48, CD5, CD52, CD6, CD69, CD96, CD99, CDC14A, CDC42SE2, CDKN1B, CEMIP2, CIB1, CITED2, CLEC2D, CMTM7, CNN2, CNOT6L, COMTD1, CORO1A, CORO1B, CRIP1, CRIP2, CTLA4, CXCR3, CXCR4, CXCR6, CYLD, CYP20A1, CYTIP, DDIT4, DDX24, DEF6, DHRS7, DIAPH1, DPP4, DUSP16, DUSP4, EMB, EML4, EPC1, ETS1, EVI2A, EVL, EZR, FAM177A1, FAS, FKBP11, FLT3LG, FNBP1, FRMD4B, FXYD5, FYB1, G3BP2, GALM, GATA3, GCC2, GIMAP4, GIMAP7, GNG2, GPR171, GPR183, GRAP2, GSTK1, GZMA, GZMK, HBB, HCST, HINT1, HLA-A, HLA-B, HLA-F, HMOX2, HNRNPLL, HNRNPUL1, HOPX, HSPA8, ICAM3, ICOS, ID2, IDH2, IFITM1, IFNG, IKZF1, IKZF3, IL10RA, IL2RB, IL2RG, IL32, IL7R, INPP4B, ITGB1, ITGB7, ITK, ITM2A, JAML, JUN, JUNB, KDSR, KLF6, KLRB1, KMT2A, LAT, LBH, LCK, LDHA, LDHB, LEF1, LEPROTL1, LIME1, LPIN1, LTB, LY9, MAF, MAP4K1, MEAF6, MIF, MRPS6, MYH9, MYL12A, MYL12B, MZT2A, N4BP2L2, NHERF1, NIBAN1, NR3C1, OCIAD2, OPTN, ORMDL3, OXNAD1, P2RY10, PARP8, PBX4, PBXIP1, PDCD1, PDCD4, PDCL3, PDE4B, PDLIM2, PERP, PHLDA1, PIK3IP1, PIK3R1, PIM2, PLAAT4, PLP2, PRDM1, PRDX2, PSIP1, PSME1, PTGER4, PTPRC, PTPRCAP, PTTG1, R3HDM4, RABAC1, RAPGEF6, RASAL3, RASGRP1, RBPJ, RCAN3, RESF1, RGCC, RGS1, RHOF, RHOH, RNF125, RNF166, RNF167, RNF19A, RORA, RPL13A, RPL23A, RPS27, RPS29, RPS3, RPSA, RSBN1, S100A4, S1PR4, SARAF, SCML4, SEPTIN1, SEPTIN6, SEPTIN7, SEPTIN9, SFXN1, SH2D1A, SH2D2A, SH3BGRL3, SIGIRR, SIT1, SKAP1, SLAMF1, SLC2A4RG, SLC38A1, SLC4A7, SLF1, SLFN5, SNAP47, SOCS1, SOD1, SP100, SPOCK2, SSR2, STAT4, STING1, STK17A, STK17B, STMN3, STN1, STOM, SUN2, SUSD3, SYNE2, SYTL1, TAGAP, TAP1, TAPBP, TBC1D10C, TC2N, TENT5C, TERF2IP, THEM4, THEMIS, TMEM123, TMX4, TNFAIP3, TNFRSF18, TNFRSF25, TNFRSF4, TNFSF8, TNRC6B, TOB1, TRADD, TRAF3IP3, TRAT1, TSC22D3, TSPAN2, TSPYL2, TTC19, TTC39C, TUBA4A, TXNIP, UBASH3A, UBC, VAMP2, WIPF1, XCL1, YWHAQ, ZAP70, ZC3HAV1, ZFP36, ZFP36L2
Column: NIHMS1624031-supplement-1624031_Supp_Tab4.xlsx-Cluster_38-CD4_Memory_Effector_T
Caption: SCN7A and glutamate receptor GRIA1 suggest alveolar fibroblasts are excitable cells with glutamatergic input (**Supplementary Table 4**)

Paper: PMC7704697 (part 19 of 30)
